Source: Rummagene, which extracts columns of genes from supplementary tables. Genes are given as human symbols even where the study used another organism, and not in the table's order.

Genes (39): APBB1, ARRB1, ARRB2, BDNF, CACNA2D1, CHAT, CHRM1, CHRM2, CHRNA2, CHRNA4, CHRNA9, CHRNB1, CHRNB2, COMT, DBH, DDC, DLC1, DNM1, DORIP1, DRD1, DRD4, GABBR2, GRIN2B, GRIN3A, HTR3A, HTR5A, MAP3K4, NRG3, NRXN1, NRXN2, NRXN3, NTRK2, OPRM1, PDE1C, PPP1R1B, PTEN, SHC3, SLC6A4, TAS2R38
Column: Data_Sheet_1.docx-0-Gene_s
Caption: of interest located in 46 genetic susceptibility loci in this study, please refer to **Supplementary Table 1**  Click here for additional data file

Genes (55): ANKK1, APBB1, ARRB1, ARRB2, BDNF, CACNA2D1, CHAT, CHRM1, CHRM2, CHRNA2, CHRNA4, CHRNA6, CHRNA9, CHRNB1, CHRNB2, CHRNB3, COMT, CSGALNACT1, CYP2A6, CYP2A7, CYP2B6, DBH, DDC, DLC1, DLG4, DNM1, DORIP1, DRD1, DRD2, DRD4, EGLN2, GABARAP, GABBR2, GABRA2, GABRA4, GRIN2B, GRIN3A, HTR3A, HTR5A, INTS10, MAP3K4, NRG3, NRXN1, NRXN2, NRXN3, NTRK2, OPRM1, PDE1C, PPP1R1B, PTEN, RAB4B, SHC3, SLC6A4, TAS2R38, TTC12
Column: Data_Sheet_1.docx-1-Gene
Caption: of interest located in 46 genetic susceptibility loci in this study, please refer to **Supplementary Table 1**  Click here for additional data file

Genes (35): APBB1, ARRB1, ARRB2, BDNF, CACNA2D1, CHAT, CHRM2, CHRNA2, CHRNA4, CHRNA9, CHRNB2, COMT, DBH, DDC, DLC1, DNM1, DORIP1, DRD1, DRD4, GABBR2, GRIN2B, GRIN3A, HTR5A, MAP3K4, NRG3, NRXN1, NRXN3, NTRK2, OPRM1, PDE1C, PPP1R1B, PTEN, SHC3, SLC6A4, TAS2R38
Column: Data_Sheet_1.docx-2-Gene_s_within_the_interval
Caption: of interest located in 46 genetic susceptibility loci in this study, please refer to **Supplementary Table 1**  Click here for additional data file

Paper: PMC9433921
